Gene lists read by software from the paper's tables and supplementary files (Rummagene). Names were converted to human gene symbols, whatever the organism studied; row order is not kept.

Genes (43): CFD, RIMS1, C1orf174, TMEM42, ZDHHC16, RAB44, PDGFC, ITIH4, RERGL, SLC1A2, EPHA4, ESRRG, IRX2, LRSAM1, TPO, PHAF1, CLEC4A, ARHGEF33, GTF2H2C, MBOAT7, INKA2, SPRY2, ZNF430, ATG2B, CAVIN3, ZNF479, ZNF174, CENPC, PTCH1, DTNBP1, FAM76A, PRELID2, ZNF785, RAB11FIP2, ZFP41, ZNF181, FBLIM1, PKIB, PLA2G2A, PTN, TREX1, UVRAG, RNF214
Column: 41392_2023_1511_MOESM2_ESM.xlsx-E6b_Regulatory_unit_top_genes-Unnamed_1112
Caption: to various clusters using well-established sets of marker genes (Fig. 3c and Supplementary Data **1**)  Supplementary Data 1

Genes (43): S100A14, OVOL1, HENMT1, SACS, PDE7A, ZNF432, B3GALT6, ARID1B, RHOD, IARS1, RTKN2, PRPF18, BUB1, USP31, LAD1, MTFP1, CDKN1C, RAB38, UBE2S, ETFBKMT, CBX1, HRH4, GAR1, SFMBT1, TUBA1C, LTO1, RALBP1, ANGEL1, IL18RAP, NEMP1, AKT2, FOSL1, SFT2D3, FHIP1A, INPP5E, CCDC61, CDK5R1, HSD11B2, ARMC5, IL33R, ZNF746, FGFBP1, FANCM
Column: 41392_2023_1511_MOESM2_ESM.xlsx-E6b_Regulatory_unit_top_genes-Unnamed_1113
Caption: to various clusters using well-established sets of marker genes (Fig. 3c and Supplementary Data **1**)  Supplementary Data 1

Genes (34): CSF3, ARNT, CBY3, IMPDH2, ANKH, CAMK2B, GZMH, MUC7, BRME1, THBS1, ARHGEF25, EMB, TNNT3, CRIPTO, GHDC, ANKRD2, STAT5B, NCKAP5, ZNF717, CPSF2, TEDC2, MAVS, SMTN, AKAP5, ZNF236, SLC9A6, ZNF691, RGL4, ZP3, ZNF12, ZNF677, B3GAT1, C19orf38, LRRC2
Column: 41392_2023_1511_MOESM2_ESM.xlsx-E6b_Regulatory_unit_top_genes-Unnamed_1114
Caption: to various clusters using well-established sets of marker genes (Fig. 3c and Supplementary Data **1**)  Supplementary Data 1

Genes (46): PSD3, PAXBP1, SLC23A1, USP37, FOSL2, NXPE3, DNAJC16, BLTP3A, ATAD2B, RIMOC1, ERAP1, SLC39A11, COL24A1, MINDY1, PDIK1L, THOC1, KLHDC7B, USP25, FGD6, POLK, TBCCD1, AASDHPPT, GTF2A1, SYTL5, POM121, EMX2, NADK2, RTN4IP1, OPHN1, PHKA1, ZNF783, CREB1, RALGAPA1, ZBTB41, PKN3, ZNG1E, NCR3LG1, ZNF768, POFUT4, ZBTB8A, SEC63, EAF1, PPP2R5E, KAT6A, TBL1XR1, HAUS3
Column: 41392_2023_1511_MOESM2_ESM.xlsx-E6b_Regulatory_unit_top_genes-Unnamed_1115
Caption: to various clusters using well-established sets of marker genes (Fig. 3c and Supplementary Data **1**)  Supplementary Data 1

Genes (44): GPRASP2, PCDH20, PEX14, APH1B, POLR2M, DGKB, DUSP15, CPED1, MRAP2, TIMM50, AMPD2, HLA-F, DIABLO, CYP24A1, YIPF1, CAMP, PMAIP1, FZD8, YLPM1, APOM, CHRNA10, PODNL1, FAM25A, PPP1R3B, C11orf68, AKR1C1, ABCA4, CFB, CARD11, FBXO10, MX2, GABRB2, WDR7, TRMT2A, GEMIN4, DDO, C17orf100, WNT5A, LMAN1, PCDHB14, PLK2, ABHD6, ZNF214, PABPC1L
Column: 41392_2023_1511_MOESM2_ESM.xlsx-E6b_Regulatory_unit_top_genes-Unnamed_1116
Caption: to various clusters using well-established sets of marker genes (Fig. 3c and Supplementary Data **1**)  Supplementary Data 1

Genes (37): LRG1, DMRT2, TRAM1L1, GOLT1A, CNR1, STEAP1, ECHDC3, ADGRL2, TSLIG2, SPATA2L, PUS3, IL20RB, ZNF205, CDNF, ARMC6, EOLA2, IRF9, HS1BP3, AQP6, SLC35D1, IRF1, MXI1, GPATCH4, OPRL1, TM7SF2, NHLRC3, ZNF596, PALM2AKAP2, DOCK7, EXOC3L2, SH2D6, ZNF350, TMEM209, PACC1, RND1, AIMP2, CTIF
Column: 41392_2023_1511_MOESM2_ESM.xlsx-E6b_Regulatory_unit_top_genes-Unnamed_1117
Caption: to various clusters using well-established sets of marker genes (Fig. 3c and Supplementary Data **1**)  Supplementary Data 1

Genes (37): SELP, DUSP28, PPFIA3, RAB42, MORC4, TMPRSS7, CDKN2A, CBR1, ACVR2B, SERPINB4, RIMBP3C, GPR155, TRIP4, AGPAT4, AIFM2, CNTN5, GNA14, B4GALT6, USP21, SLC13A3, RCN3, MSX2, LAP3, SPMIP8, POU5F1B, VPS33A, ACTG2, FHDC1, BTG4, SLCO3A1, GDF9, ARHGEF33, CNNM2, TMEM255A, DECR2, EFNB3, DUOXA2
Column: 41392_2023_1511_MOESM2_ESM.xlsx-E6b_Regulatory_unit_top_genes-Unnamed_1118
Caption: to various clusters using well-established sets of marker genes (Fig. 3c and Supplementary Data **1**)  Supplementary Data 1

Genes (37): TLR1, ARSJ, MAP3K15, F5, ZFP2, OCA2, CHD7, TMPRSS11B, TEAD2, TASL, POLI, MCC, TBC1D24, CDH11, SLC35G1, E2F3, ZNF502, NAB2, ARHGAP4, ANK1, MAP3K21, HPF1, LRRC40, GIMAP8, AVPR2, FCER1A, FOXO1, ARHGAP9, SFRP2, NAP1L2, SGSM1, ARL14EP, LRCH1, CDKN1C, ARHGEF25, FITM2, GNL2
Column: 41392_2023_1511_MOESM2_ESM.xlsx-E6b_Regulatory_unit_top_genes-Unnamed_1119
Caption: to various clusters using well-established sets of marker genes (Fig. 3c and Supplementary Data **1**)  Supplementary Data 1

Genes (42): STX19, SEMA6B, BTBD19, SATB1, MRAS, CST7, ACKR2, IGFLR1, TTYH2, CES4A, CLEC5A, PADI2, FPR3, PPP1R18, WDR53, SGTB, WDR97, CXCR4, FNIP2, MB21D2, SDS, TNFSF13B, TLR2, JAZF1, NR4A3, PLCG1, CIMIP2A, IL1RN, PLAA, CREM, GPR183, RTKN2, FDCSP, NLN, SHMT1, CSF2RA, SAMSN1, WDR86, CTNS, RASAL3, IBA57, PITPNC1
Column: 41392_2023_1511_MOESM2_ESM.xlsx-E6b_Regulatory_unit_top_genes-Unnamed_1120
Caption: to various clusters using well-established sets of marker genes (Fig. 3c and Supplementary Data **1**)  Supplementary Data 1

Genes (40): ZNF875, ARFGAP1, CUL9, HLTF, E2F5, STIMATE, PHLDB1, H4C8, CHST3, KIAA1191, NRF1, PAGE5, GDA, POFUT2, GEMIN8, ADCY9, MAU2, DELE1, KDM4A, ZBED3, H3-5, RIC8B, PSPH, ADSS1, H2BC15, FKBPL, ALDH4A1, ZNF808, RPP21, DTWD1, BBS9, PALM, DNAJC18, SHQ1, TSACC, CACNG6, HEATR3, METTL1, ARL9, GJB1
Column: 41392_2023_1511_MOESM2_ESM.xlsx-E6b_Regulatory_unit_top_genes-Unnamed_1121
Caption: to various clusters using well-established sets of marker genes (Fig. 3c and Supplementary Data **1**)  Supplementary Data 1

Genes (42): SFXN2, CWH43, MBD3L1, KIAA0586, VWCE, DIRAS3, ZC3H14, HENMT1, FZD6, PGAP1, CXXC4, DHX57, SLC16A12, TMC7, ZCCHC2, MAT1A, UGDH, LDHD, SAA2, TCAIM, EXO5, ARSL, NGEF, SNX29, ABHD17B, PLCB1, ZNF347, CCDC102B, ZNF569, ATAT1, PLA1A, PLCB4, L3MBTL1, HDAC9, SLC27A4, VEZF1, C19orf67, TIMP1, IYD, NLRP8, MAPK8IP1, COL21A1
Column: 41392_2023_1511_MOESM2_ESM.xlsx-E6b_Regulatory_unit_top_genes-Unnamed_1122
Caption: to various clusters using well-established sets of marker genes (Fig. 3c and Supplementary Data **1**)  Supplementary Data 1

Genes (44): TGFBR3, EPHA4, FAM171B, AASS, ASB9, ITGA10, EDN1, SHROOM4, CLEC1A, OLFM1, MCTP1, SELP, PRCP, CD93, AQP1, ERG, TM4SF18, ZEB1, RAMP2, CALCRL, RAPGEF4, EMCN, COL15A1, NFASC, ERC1, NPIPB5, AARS2, STARD8, TGFBR2, LIFR, SOCS2, TTPAL, HAMP, CPLX1, ABLIM3, GPATCH11, SCARF1, S1PR1, CD200, DLC1, FER, ZNF397, GASK1B, NR5A2
Column: 41392_2023_1511_MOESM2_ESM.xlsx-E6b_Regulatory_unit_top_genes-Unnamed_1123
Caption: to various clusters using well-established sets of marker genes (Fig. 3c and Supplementary Data **1**)  Supplementary Data 1

Genes (37): KTI12, DSC2, ORC1, NUP205, MYEOV, SLC7A1, GPT, PCDH11X, ZNF324B, KRT14, YY2, FAM193A, NAB2, DDX1, TIGD3, TDRKH, TAFA5, CORO6, BICD1, LRRC75A, STC1, ADPRM, PAGR1, POGLUT2, CCNE1, C20orf204, EDA, DPP6, TET1, VPS37D, RNF113A, PTCH1, PKIA, DDTL, EVC2, ZNF676, ZFP1
Column: 41392_2023_1511_MOESM2_ESM.xlsx-E6b_Regulatory_unit_top_genes-Unnamed_1124
Caption: to various clusters using well-established sets of marker genes (Fig. 3c and Supplementary Data **1**)  Supplementary Data 1

Genes (36): ZNF583, MAMSTR, OPA3, FRMPD1, MAML2, CZIB, CHDH, GCSAML, METTL4, ARFRP1, PNMT, CPNE5, ZIK1, H3C8, BAG2, PDRG1, PENK, MMP7, HELB, EPB42, FLG2, CNR2, LAMA3, CLEC12A, KCNA1, TCEAL7, ZDHHC20, ZNF660, GNPTAB, MYO7A, CD3D, PCDHB4, PPP1R9A, HSPA12B, PEG10, FST
Column: 41392_2023_1511_MOESM2_ESM.xlsx-E6b_Regulatory_unit_top_genes-Unnamed_1125
Caption: to various clusters using well-established sets of marker genes (Fig. 3c and Supplementary Data **1**)  Supplementary Data 1

Genes (42): BBS9, MBOAT7, NKX2-1, SHH, TRIP11, CYP4X1, WDR27, AGER, NAXD, ITLN2, SCN2B, PPP1R9A, SLC26A4, DUSP6, HEY1, PRRX2, WIF1, FOLR1, MIA, C17orf58, INSR, SLC5A1, C5orf58, AMN1, CNMD, CHST1, ZFP41, SLC34A2, FYB2, ZNF239, GALNT6, HTN3, MUC5B, CLU, ANGPT1, FBXL15, EHF, PEG10, RTKN2, PCCA, SAAL1, IRX2
Column: 41392_2023_1511_MOESM2_ESM.xlsx-E6b_Regulatory_unit_top_genes-Unnamed_1126
Caption: to various clusters using well-established sets of marker genes (Fig. 3c and Supplementary Data **1**)  Supplementary Data 1

Genes (46): ANXA9, AK5, HOXA5, COMP, MOXD1, MN1, COL18A1, CD36, CCN1, COL13A1, MAMDC2, GRB2, TMEM119, PRB3, SLC22A17, CRNN, ACD, SYNDIG1, SYT11, TCEAL5, ZNF831, LHX4, RSPO1, PRDM6, COL6A3, WDFY3, SCN7A, THBS2, EOMES, ADAM33, GTSF1, SOX7, MRGPRF, GREM2, AEBP1, SBSPON, CWH43, COL3A1, FAT4, RHOJ, NREP, HTRA3, STARD4, SAMD11, AOX1, PLSCR4
Column: 41392_2023_1511_MOESM2_ESM.xlsx-E6b_Regulatory_unit_top_genes-Unnamed_1127
Caption: to various clusters using well-established sets of marker genes (Fig. 3c and Supplementary Data **1**)  Supplementary Data 1

Genes (41): MYH10, HAS3, E2F2, DHX9, ZNF552, XPOT, SAC3D1, CCDC102A, ZBTB44, PRDM16, SFN, RGS5, TMTC4, ZNF658, RHOBTB1, SHOC1, HROB, FNTB, SOX5, RUMY1, NADK2, CENPP, TBX18, UTRN, SEC24C, UACA, TCP11L2, SERPINB10, TGM1, IARS2, CRISPLD2, COA7, HSPD1, ALKBH6, ADGRF4, PDIK1L, EIF5AL1, ATR, TIMM21, S100A2, SPDYE2
Column: 41392_2023_1511_MOESM2_ESM.xlsx-E6b_Regulatory_unit_top_genes-Unnamed_1128
Caption: to various clusters using well-established sets of marker genes (Fig. 3c and Supplementary Data **1**)  Supplementary Data 1

Genes (43): NTRK2, USP33, PGF, ZNF518B, ALDH1L2, DDX55, TPSAB1, ANKRD24, TPSG1, DENND4A, DECR2, PPP1R21, DRAM2, TRPM7, CD69, COXFA4L2, MYO9B, RECK, VPS53, STARD8, GNLY, HOXA10, RADX, SETX, MOGAT1, CATSPER1, SGTB, DND1, KRT1, TPSD1, HYAL3, LTC4S, NLN, MICAL1, STXBP3, ZFYVE16, PXDNL, SLC8A1, GATA1, SIGLEC5, MMEL1, JAKMIP2, IFFO1
Column: 41392_2023_1511_MOESM2_ESM.xlsx-E6b_Regulatory_unit_top_genes-Unnamed_1129
Caption: to various clusters using well-established sets of marker genes (Fig. 3c and Supplementary Data **1**)  Supplementary Data 1

Genes (39): SFTPD, CD3D, FASLG, NMUR1, GLB1L2, HOXB5, HOXB2, NR2F1, CACNA2D1, CDK18, ALDOC, KIR3DL1, CD6, ZNF519, GLE1, KLRB1, CADM2, GDF11, IL26, CD160, ZNF783, SV2B, CORO2B, NKX3-1, TOX, MAP3K10, SLC38A11, ARHGEF25, SYT1, IL23R, TOX2, PALM, CDH2, TMIGD2, IFNG, SFTPA1, CD5, PRH2, CHN1
Column: 41392_2023_1511_MOESM2_ESM.xlsx-E6b_Regulatory_unit_top_genes-Unnamed_1130
Caption: to various clusters using well-established sets of marker genes (Fig. 3c and Supplementary Data **1**)  Supplementary Data 1

Genes (44): RP1, SPMIP6, GLIPR1L2, MAK, SHBG, SPEF2, FOXJ1, EFHC1, SAA4, CDHR3, RAB36, DYNC2H1, MAP3K19, RFX3, CACNG6, CFAP276, LRRC10B, DNAAF1, INHBB, TSPOAP1, TP73, DCDC1, SAA1, CACNA1H, DNAH5, CFAP251, USP2, CFAP65, CAPS, GRM7, CFAP157, ACKR4, CCDC170, DZIP3, EPPIN, TIPE1, TMEM107, TMT1A, DNAH2, SAA2, IFT122, CFAP69, BBOF1, CFAP119
Column: 41392_2023_1511_MOESM2_ESM.xlsx-E6b_Regulatory_unit_top_genes-Unnamed_1131
Caption: to various clusters using well-established sets of marker genes (Fig. 3c and Supplementary Data **1**)  Supplementary Data 1

Genes (35): SERPINE2, FMNL1, EMILIN1, ERLN, PIWIL4, ZBTB40, RBM7, ZNF443, SP140, L1TD1, YKT6, ROBO1, NBPF11, POLE2, USP27X, LRG1, RNF224, LXN, PIEZO2, SLC4A8, FCGR2B, PMPCA, WDR3, SPRED1, TNNT1, AP1S3, ABLIM2, INSM1, OXTR, ZNF497, SLC12A6, ERP27, TJAP1, WNK4, SERAC1
Column: 41392_2023_1511_MOESM2_ESM.xlsx-E6b_Regulatory_unit_top_genes-Unnamed_1132
Caption: to various clusters using well-established sets of marker genes (Fig. 3c and Supplementary Data **1**)  Supplementary Data 1

Genes (42): CALR3, CD3D, ISLR, MATN2, AGPAT4, TRIQK, TRAF1, IRF7, ZNF671, C2CD4A, LGSN, FGFR1, DDIT3, GPR183, C11orf68, GTSF1, DUSP8, CD1E, PTP4A3, SPDYE3, RGS3, GRID1, CST7, RGMA, PPP1R1A, CD207, ANKRD29, CD79B, CD80, HOXB4, THEMIS, PREX1, GPIHBP1, LONRF3, ZACN, RNF182, HSPA5, ASB9, TRIM21, IFT140, HIP1, CXCR6
Column: 41392_2023_1511_MOESM2_ESM.xlsx-E6b_Regulatory_unit_top_genes-Unnamed_1134
Caption: to various clusters using well-established sets of marker genes (Fig. 3c and Supplementary Data **1**)  Supplementary Data 1

Genes (34): CHST4, CST7, USP11, NABP1, ARFGAP3, ACTR8, CLASP1, ETV3, TELO2, BTG1, GRIP1, TEX261, FBXL12, CREM, RNF113A, N4BP1, CDON, TMCO5A, STK4, BTRC, CD83, PDE4B, REL, BORCS6, GADD45B, SEC31B, LDB3, RTKN2, NR4A3, ZNF771, ZMYM1, TLR3, OTUD3, POLR3D
Column: 41392_2023_1511_MOESM2_ESM.xlsx-E6b_Regulatory_unit_top_genes-Unnamed_1135
Caption: to various clusters using well-established sets of marker genes (Fig. 3c and Supplementary Data **1**)  Supplementary Data 1

Genes (44): FMN1, RSRP1, DNAAF8, ZNF382, ANXA9, TTC3, CCDC110, KCNQ3, ODF2L, PIK3R1, ATF7IP, DDX17, BLTP1, CENPC, RAD50, GRAMD2B, RASSF9, IRX5, LAG3, ZMYM4, MUC15, G3BP2, ABCA13, QSER1, CLCA2, CCDC137, NIN, VPS13C, BAZ1B, DDX39B, ZNF638, LMO3, CX3CL1, CFAP47, PHF3, RIMS1, FAM13C, ENDOD1, ZC3H7A, SMARCA5, GLIS3, N4BP2L2, ZNF471, WARS1
Column: 41392_2023_1511_MOESM2_ESM.xlsx-E6b_Regulatory_unit_top_genes-Unnamed_1136
Caption: to various clusters using well-established sets of marker genes (Fig. 3c and Supplementary Data **1**)  Supplementary Data 1

Genes (34): TCAIM, C2orf72, GPR37L1, PURB, ZNF384, UHRF2, SPTBN5, IFI6, FUT1, HOPX, POLN, ZNF324, SELENOO, CEACAM7, ARL9, TAF1C, LEAP2, DIP2C, GABRB3, MTERF1, TSPAN33, TRAM2, FYCO1, CYP1B1, ANKRD52, LIMK1, ZNF43, NUP205, DCUN1D3, ZNF611, MED9, MICAL2, ZNF576, NEK9
Column: 41392_2023_1511_MOESM2_ESM.xlsx-E6b_Regulatory_unit_top_genes-Unnamed_1137
Caption: to various clusters using well-established sets of marker genes (Fig. 3c and Supplementary Data **1**)  Supplementary Data 1

Genes (41): ZNF350, TRIM58, THAP3, EEF1G, SLC44A3, HPGD, SIN3A, GPR37, RASL10A, CATSPERG, SPOUT1, NUDCD3, HLF, ROM1, FXYD2, RTN2, ADPRHL1, TRAM1L1, PFKFB4, SPIN2B, CIC, RAB11FIP3, B3GLCT, SAMD3, SDHAF1, BIVM, DHX37, NCKAP5L, PRB4, RNPC3, TEF, SEPHS1, CA11, ZNF676, CLYBL, ZNF519, ZNF879, CYB5R5, U2AF1L4, ELAPOR2, MEGF9
Column: 41392_2023_1511_MOESM2_ESM.xlsx-E6b_Regulatory_unit_top_genes-Unnamed_1138
Caption: to various clusters using well-established sets of marker genes (Fig. 3c and Supplementary Data **1**)  Supplementary Data 1

Genes (35): RWDD2A, ACER1, THSD4, POU5F1B, MT1M, ZNF443, AMZ1, ZNF775, CHST6, PYGO2, NKAP, DNAJC5B, PDE10A, RHOV, HEMK2, CTSF, IL20RB, HOMER2, SLC60A2, CBX8, TASP1, SCMH1, HNRNPH2, CYSLTR1, CSN1S1, HGD, CENPQ, CPOX, IFI35, LRRN2, LAG3, ZNF174, CENPH, DIO1, BCS1L
Column: 41392_2023_1511_MOESM2_ESM.xlsx-E6b_Regulatory_unit_top_genes-Unnamed_1139
Caption: to various clusters using well-established sets of marker genes (Fig. 3c and Supplementary Data **1**)  Supplementary Data 1

Genes (43): SMG5, SRD5A1, ETNK2, FAR1, OGFRL1, PICALM, NAA50, CAB39, MMP28, MAP3K2, CAMSAP1, EFS, ESR1, PSME4, ZNF519, NAGPA, ZBTB34, HECA, ART3, FERMT2, SERPINB13, DDX3X, TMTC3, ACTR2, GINS3, PTBP3, ATOSB, WDR72, B3GALNT1, ZNF417, SLC45A3, RAB33A, TRIM3, SLC25A44, CCNT1, MICALL1, RILPL1, RNGTT, AQP3, FSCN1, ATP5ME, MBD2, SLC71A2
Column: 41392_2023_1511_MOESM2_ESM.xlsx-E6b_Regulatory_unit_top_genes-Unnamed_1140
Caption: to various clusters using well-established sets of marker genes (Fig. 3c and Supplementary Data **1**)  Supplementary Data 1

Genes (39): MS4A14, CCZ1B, SLC26A5, ARHGEF4, MSMO1, AGER, DGKG, TSPYL5, FASLG, MORN1, MOB1B, CPM, MSC, RTKN2, CERKL, SIRPD, SLC22A16, ZNF667, SLC27A6, THAP6, MRE11, TIGD7, CYP3A4, GDF15, PIH1D2, ADPRHL1, CLDN18, ATP6V0A1, MT1F, IFNG, MDN1, CFAP47, EDC3, ZNF75D, TBCCD1, KPNA5, ACAP1, DUSP8, LCK
Column: 41392_2023_1511_MOESM2_ESM.xlsx-E6b_Regulatory_unit_top_genes-Unnamed_1141
Caption: to various clusters using well-established sets of marker genes (Fig. 3c and Supplementary Data **1**)  Supplementary Data 1

Genes (44): INTS3, ZBTB14, RPS6KA5, USPL1, TMEM120B, KIAA0930, TIMP1, EVI5, ITIH4, TEF, TPRG1L, TMEM63C, PRDM8, LEMD3, ZBTB4, POFUT1, SPIDR, LZTR1, ZNF433, RXRA, ARAP1, MLXIP, RIGI, EHHADH, ANKFY1, MED20, MOB1B, DENND4A, MGAT5, CDK19, TAF4, CCDC88B, PHTF2, SNTB1, DYRK1A, MAST3, ABCC1, FLOT2, GABRA4, USP37, TMEM94, DROSHA, VWCE, CRLF1
Column: 41392_2023_1511_MOESM2_ESM.xlsx-E6b_Regulatory_unit_top_genes-Unnamed_1142
Caption: to various clusters using well-established sets of marker genes (Fig. 3c and Supplementary Data **1**)  Supplementary Data 1

Genes (34): CD36, SPIDR, C6, NKX3-1, RELB, ZNF853, AVEN, ASIC3, SERINC5, AQP9, TXLNG, F12, C1orf198, C1QTNF7, HTRA4, ZNF592, ARSB, KLC2, TBC1D8, TMEM270, SLC25A27, CRTC3, TRMT61A, KIF13A, ZNF496, PPARGC1A, SDHAF4, SGPP2, CSTF2T, PRPF4, UMAD1, EFNB3, TMEM238, ZNF133
Column: 41392_2023_1511_MOESM2_ESM.xlsx-E6b_Regulatory_unit_top_genes-Unnamed_1143
Caption: to various clusters using well-established sets of marker genes (Fig. 3c and Supplementary Data **1**)  Supplementary Data 1

Genes (44): CFAP47, LSR, TVP23C, CRTC3, PDIK1L, THAP10, NFATC4, ZNF317, PALS1, FAM20B, PLAAT5, NECAB3, PNOC, HDX, FLRT3, SHROOM3, ZFX, GYG2, MYO1E, FBXO4, PWWP2A, EPOP, EOGT, SPINK2, GABRB3, AURKC, AACS, ZNF829, HNRNPH1, ZNF584, DPP4, NDNF, PNRC1, GTPBP3, TMEM121, PRNP, NBPF11, POMT1, NID2, RIOX2, C1QTNF4, ARSB, CXCL6, PALM2AKAP2
Column: 41392_2023_1511_MOESM2_ESM.xlsx-E6b_Regulatory_unit_top_genes-Unnamed_1144
Caption: to various clusters using well-established sets of marker genes (Fig. 3c and Supplementary Data **1**)  Supplementary Data 1

Genes (49): F8, FEN1, ERAL1, MCM7, SLC25A21, SLC12A6, NTAQ1, ASTE1, FANCM, EPHX3, NXF1, F8A3, RENBP, AMN1, EXOSC9, STEEP1, MTHFD1, GID4, TK1, GINS2, CYP4B1, PLK3, ZC3HC1, PLA2G4C, MPP4, CDC6, WWC1, DHTKD1, MOB3C, SLC36A4, CCL4, MCM3, POLA2, MUC21, PRMT3, PIGU, ZGLP1, CLSPN, FSD1, GNPDA1, SLBP, SLC68A1, CDK2, RAD51, CCL23, DSCC1, RFC4, TXNRD3, DHDH
Column: 41392_2023_1511_MOESM2_ESM.xlsx-E6b_Regulatory_unit_top_genes-Unnamed_1145
Caption: to various clusters using well-established sets of marker genes (Fig. 3c and Supplementary Data **1**)  Supplementary Data 1

Genes (34): SLC1A2, ETV7, PPP2R3B, CDK14, FAM131A, COL24A1, C19orf38, TNFRSF10A, TREM2, NINL, CD200, PIAS1, GET4, PLN, ZNF311, ZKSCAN8, NEK1, SART3, FAM110C, ZNF891, FRMD4A, CDH12, CPT1B, KHK, KDM4A, NFKB2, MCM9, LGALS7, STAT4, SOCS7, ITIH4, CASP9, DCBLD1, KCNK2
Column: 41392_2023_1511_MOESM2_ESM.xlsx-E6b_Regulatory_unit_top_genes-Unnamed_1146
Caption: to various clusters using well-established sets of marker genes (Fig. 3c and Supplementary Data **1**)  Supplementary Data 1

Genes (40): ITIH5, KLF11, FER, TGIF2, IMMP2L, CD226, USP49, ZNF606, TBX1, KIR3DL1, ZNF248, NIN, CPEB1, ERF, ROM1, THAP3, ABCA13, IPMK, GPLD1, CCDC121, ARMH2, NEUROD2, USP4, ARL4D, ZNF7, RFTN2, RNF113A, FPR2, SPATA7, HLF, AMMECR1L, TDRP, SLC9A9, CLEC1A, ZNF521, PGLYRP4, MAP3K12, PIGB, EPHA7, ICAM4
Column: 41392_2023_1511_MOESM2_ESM.xlsx-E6b_Regulatory_unit_top_genes-Unnamed_1147
Caption: to various clusters using well-established sets of marker genes (Fig. 3c and Supplementary Data **1**)  Supplementary Data 1

Genes (38): CD160, ARSG, CHAF1A, ZNF786, CDKN1A, ERCC6L, PCDH12, MT1A, NR2C2, ACSF3, FBXL16, DCAF15, C1orf115, DOHH, SRARP, DDX50, KLRC4, PYHIN1, BCLAF3, EIF2A, DMC1, ITFG2, LRRC40, UGT1A8, NBPF12, THAP12, UMPS, CPNE7, CDC42BPG, SH2D1A, DIS3L, PPM1J, IFT122, ZNF747, ADCY9, PXK, NUP54, HECTD3
Column: 41392_2023_1511_MOESM2_ESM.xlsx-E6b_Regulatory_unit_top_genes-Unnamed_1148
Caption: to various clusters using well-established sets of marker genes (Fig. 3c and Supplementary Data **1**)  Supplementary Data 1

Genes (42): TFF1, GPATCH3, APLNR, KIF16B, PPIP5K2, ZNF467, KDM5D, MEX3C, TCF7L1, EXOG, ZCCHC4, GATAD1, MACROD2, FDX1, PPP1R1C, CCM2L, RBP4, RCAN2, ENTREP1, CDK19, SHISA4, NAGPA, RGS3, CES2, WIPF2, ANO5, DAGLA, DDX49, ELL, NCOA1, SRPX2, ERRFI1, CDON, RABGAP1L, SERTAD4, COL8A1, FBXO21, ZDHHC17, ABI3BP, GPS2, ADGRL2, TRIM3
Column: 41392_2023_1511_MOESM2_ESM.xlsx-E6b_Regulatory_unit_top_genes-Unnamed_1149
Caption: to various clusters using well-established sets of marker genes (Fig. 3c and Supplementary Data **1**)  Supplementary Data 1

Genes (43): POMT2, SHPRH, USP2, ZNF230, NRG2, LRRC47, FSD1, PRDM11, ZNF462, RIPPLY3, THAP2, TRIM65, RPS17, FAM111B, REXO4, GLI3, CYP26A1, BCL7A, TMLHE, C11orf65, CXCL6, TSLP, ZNF568, PABPC3, TLR5, REST, H2BC5, NPW, EVC2, H2AC20, TARS3, RPAP3, IL1RAP, POLA1, LARS1, RAD17, ZNF439, CDH7, SDK2, AGAP2, H2BC12, FLT3LG, NICN1
Column: 41392_2023_1511_MOESM2_ESM.xlsx-E6b_Regulatory_unit_top_genes-Unnamed_1150
Caption: to various clusters using well-established sets of marker genes (Fig. 3c and Supplementary Data **1**)  Supplementary Data 1

Genes (41): FCAR, ARSG, MCAM, TENT5B, CACTIN, ZFHX4, LY6K, APOLD1, KCNJ3, NEDD9, CHRNB1, ZBED8L, NOS3, FOSB, PRDM4, EGR4, EIF1AD, PCF11, KCNK13, SPHK2, FBXW7, ZNG1F, BCL6B, INTS6, ZNF251, TSEN54, TRIM59, PGS1, ZNF732, FSCN1, BICD2, RNF41, STK38L, RAB23, H3-5, HIP1R, SLC7A5, SF3A3, SH3BGR, LCP2, HECW2
Column: 41392_2023_1511_MOESM2_ESM.xlsx-E6b_Regulatory_unit_top_genes-Unnamed_1151
Caption: to various clusters using well-established sets of marker genes (Fig. 3c and Supplementary Data **1**)  Supplementary Data 1

Genes (38): GTPBP2, ZNF710, TPM2, MEN1, NUTM2F, NUDT12, ZNF763, FAM78A, PGGT1B, SOD3, LILRA1, ARMC7, BEST2, DES, LETM2, MYLK, NT5C3B, C11orf21, EGR2, HSF1, SUN2, CEP162, ACTG2, SERPINF2, TCTA, SMTN, ZNF618, NPHP4, RGS18, GPER1, DZIP1, N4BP2L1, SMOC2, H2AC17, COMMD10, CCR2, PRMT2, IZUMO2
Column: 41392_2023_1511_MOESM2_ESM.xlsx-E6b_Regulatory_unit_top_genes-Unnamed_1152
Caption: to various clusters using well-established sets of marker genes (Fig. 3c and Supplementary Data **1**)  Supplementary Data 1

Genes (35): SLC24A4, GRP, NYNRIN, PABPC1L, CAMTA2, WDSUB1, NMNAT3, FUBP3, PEX10, ZNF324B, UMPS, LCLAT1, ASCL3, ENPP6, MOB4, SAPCD2, MOCS3, DDX6, KDM5D, TRIM32, MAOA, ZNF696, RGS8, ZNF304, LOXL4, EXTL3, USP6NL, PIKFYVE, RBBP8NL, SNX13, TTF1, TFAP2C, CYP2A13, CRIM1, ZNF263
Column: 41392_2023_1511_MOESM2_ESM.xlsx-E6b_Regulatory_unit_top_genes-Unnamed_1153
Caption: to various clusters using well-established sets of marker genes (Fig. 3c and Supplementary Data **1**)  Supplementary Data 1

Genes (34): CDK2AP2, SOCS1, PPM1J, UMODL1, CDCA5, DHX34, TRIM6, NMU, CD40LG, SPATA2L, CLSTN3, MACF1, SLC2A6, WDR46, KLHL31, PDRG1, CBFB, CACNA2D4, SESN1, CHST3, SCARF1, ADCYAP1, BCOR, BOLA1, PINX1, TRAT1, CDKN2A, ZNF311, GATB, PRDM5, GDA, ZNF623, H3-5, FN1
Column: 41392_2023_1511_MOESM2_ESM.xlsx-E6b_Regulatory_unit_top_genes-Unnamed_1154
Caption: to various clusters using well-established sets of marker genes (Fig. 3c and Supplementary Data **1**)  Supplementary Data 1

Genes (40): KRT1, EPHX4, TRPS1, WDR89, SYTL4, CLEC2B, MITF, GOLGA3, SMIM1, FGF13, CDC25A, HMMR, SFT2D3, KRT4, PMEPA1, MCPH1, STAC2, RNASE4, FLT1, ADRA2A, CREM, EVI5L, CLEC5A, MAB21L2, OCRL, CLEC4A, GPR153, B3GNT6, ZBTB45, MPPED2, SMARCA5, RIMS1, MAPRE2, METTL8, ABI3BP, INHBB, NREP, PGM5, NKX3-1, MKRN2
Column: 41392_2023_1511_MOESM2_ESM.xlsx-E6b_Regulatory_unit_top_genes-Unnamed_1155
Caption: to various clusters using well-established sets of marker genes (Fig. 3c and Supplementary Data **1**)  Supplementary Data 1

Genes (43): PDGFRL, RPTN, P2RX7, AVPI1, KRT1, ANXA9, IVL, AIF1L, TINCR, RNF223, ALKAL1, CAPN3, FSD1, EMX2, TNFAIP6, CITED2, ATP12A, CST6, CAMK2N1, ECM1, MREG, HDC, ARC, ATF3, WFDC3, CAMP, IDI1, A2ML1, UPK3B, CRNN, BIN1, RHCG, CDH17, LRATD2, ZNF555, P3H2, HEPHL1, PDLIM2, ELSPBP1, HSPB8, RNF39, MAL, DUSP14
Column: 41392_2023_1511_MOESM2_ESM.xlsx-E6b_Regulatory_unit_top_genes-Unnamed_1156
Caption: to various clusters using well-established sets of marker genes (Fig. 3c and Supplementary Data **1**)  Supplementary Data 1

Genes (41): UBE2D4, MFAP5, WDR7, LDHAL6A, CISH, AICDA, AMDHD2, TNNT1, IRAG2, ZSCAN2, CD101, RBAK-RBAKDN, PDK1, SP140, RNF216, PTPDC1, KATNAL1, EGFL7, SLC49A3, L1TD1, DCLRE1B, ZNF337, HOXB7, ADO, IL1R2, SPRED1, CAVIN4, ALDH1A2, ZBTB40, GPX7, CHRM1, MORN1, ZNF524, CLEC1A, ZNG1F, PTPN22, TSEN2, VPS37C, SYNE3, FRY, FGF12
Column: 41392_2023_1511_MOESM2_ESM.xlsx-E6b_Regulatory_unit_top_genes-Unnamed_1157
Caption: to various clusters using well-established sets of marker genes (Fig. 3c and Supplementary Data **1**)  Supplementary Data 1

Genes (39): RNPC3, ZRANB2, MLX, H2AC21, NOTCH4, ALKAL1, WHR1, INPP5B, CARD6, PLPP6, PLCB1, ZNF222, TEAD4, EIF2AK4, BTN2A2, DDIAS, ATAD3A, PEMT, FCSK, SLC52A3, ASB13, DDX55, GORAB, OR2A7, TYW1, DOCK1, BDP1, TTC31, THEM4, MID1, ZDHHC8, AMOTL2, TIMM29, SF3B3, TMEM135, DDIT4L, FBXL8, LRRC75B, FAM171B
Column: 41392_2023_1511_MOESM2_ESM.xlsx-E6b_Regulatory_unit_top_genes-Unnamed_1158
Caption: to various clusters using well-established sets of marker genes (Fig. 3c and Supplementary Data **1**)  Supplementary Data 1

Genes (41): FAM184B, ZNF615, CX3CL1, SEC14L2, LAMC2, AR, DSC1, LAMB2, GOPC, VSTM2L, TAF6, STOX2, RUSF1, PLCD4, ZNF566, CYP2J2, RGMA, SACK1A, ARHGEF9, ACKR2, SDC3, RGMB, MMP15, CYBRD1, OBSL1, ADCY9, DBNDD1, NRG2, ING5, HSDL1, TSPAN12, MCOLN3, FNTB, LBX2, BNIPL, DTX4, NEK9, WHR1, PHACTR2, CBL, PLXNA3
Column: 41392_2023_1511_MOESM2_ESM.xlsx-E6b_Regulatory_unit_top_genes-Unnamed_1159
Caption: to various clusters using well-established sets of marker genes (Fig. 3c and Supplementary Data **1**)  Supplementary Data 1

Genes (28): ZNG1F, ZNF281, FBXL18, MCM10, CCDC102A, METTL16, C1QTNF1, FOXC1, CHERP, PLA2G6, SIGLEC14, WFS1, SRCIN1, LIMD1, MISO1, RBSN, ADAMTS15, NR2C2AP, NMUR1, PAQR4, CIT, ZBTB16, SND1, SVEP1, SUCLA2, PITPNM2, ZNF555, TOGARAM1
Column: 41392_2023_1511_MOESM2_ESM.xlsx-E6b_Regulatory_unit_top_genes-Unnamed_1160
Caption: to various clusters using well-established sets of marker genes (Fig. 3c and Supplementary Data **1**)  Supplementary Data 1

Genes (36): MBTPS2, TRIM52, ZNF708, ARHGAP19, FBXO38, ZNF25, HHLA2, PTP4A3, MROH7, ZDHHC8, USP49, ELF4, KIAA1671, FBLN7, ERCC8, SH3TC2, LHB, RAB12, HORMAD2, TYW1, DEPP1, SLC35G1, ZSWIM3, GPAM, SLC14A1, KCTD16, NOP2, CHCHD4, PRAF2, ITIH4, ITPKA, ACADL, LZTS2, KIAA0825, FBXL22, COLGALT2
Column: 41392_2023_1511_MOESM2_ESM.xlsx-E6b_Regulatory_unit_top_genes-Unnamed_1161
Caption: to various clusters using well-established sets of marker genes (Fig. 3c and Supplementary Data **1**)  Supplementary Data 1

Genes (44): ISG20, C3orf52, BACH2, BCL2L14, MX2, TAP1, NUDT19, PSMB9, NUP62, IFIT3, C1orf167, SYNC, ETV7, CD99L2, TINAGL1, NHLH1, UPK2, RGS5, KLHL41, VDR, PYGO2, VAMP5, B3GNT8, ISG15, RNF126, RSAD2, APOBEC3A, BNIPL, C21orf91, ZNF114, RTP4, STC1, ZNF532, OAS1, STAT1, GBP4, USP18, SLX1A, SIGLEC15, TBC1D10A, OAS3, ZNF548, HORMAD1, FLAD1
Column: 41392_2023_1511_MOESM2_ESM.xlsx-E6b_Regulatory_unit_top_genes-Unnamed_1162
Caption: to various clusters using well-established sets of marker genes (Fig. 3c and Supplementary Data **1**)  Supplementary Data 1

Genes (44): PHTF1, CEP126, LRRC23, ZNF440, RFX3, TMEM231, IQCE, TEAD1, CEP162, NSUN7, ZNF487, ZNF3, ZBTB25, RBM38, ANKEF1, TMEM67, DYDC1, WDR90, TRPV4, TXNRD1, TAPT1, FSIP1, NEK1, CD164L2, SPATA6, AGPAT5, ORAI2, DBNDD1, RAB36, CNTRL, DNAJA4, SLC4A8, PCNX4, CDS1, RSPH3, MTMR2, PROM1, TTC7B, PKN1, RFX2, CCP110, DNAI7, MBOAT7, TCTN2
Column: 41392_2023_1511_MOESM2_ESM.xlsx-E6b_Regulatory_unit_top_genes-Unnamed_1163
Caption: to various clusters using well-established sets of marker genes (Fig. 3c and Supplementary Data **1**)  Supplementary Data 1

Genes (36): ZHX2, GCSAML, MICAL2, ZNF69, ANKRD34A, PTGIS, F12, SPNS3, CARD14, ARHGEF11, SYTL5, LRP3, GNB5, MUTYH, ZNF408, SNTB2, GPX2, PTPRM, CHRAC1, TTLL11, RHEX, AGK, RGP1, GMIP, ZCCHC4, WDR7, NTRK3, SPTBN5, PLA2G4A, SLC43A2, ZFP1, DNMT3B, JMJD8, KLHL42, IL4R, NAALAD2
Column: 41392_2023_1511_MOESM2_ESM.xlsx-E6b_Regulatory_unit_top_genes-Unnamed_1164
Caption: to various clusters using well-established sets of marker genes (Fig. 3c and Supplementary Data **1**)  Supplementary Data 1

Genes (38): SYNDIG1L, VSIG10L, SLC12A6, P3H2, HTR3A, NAV1, DYNC1LI1, ZNF211, ADAMTS1, C2CD4D, SH2D1B, USP35, CTNS, CD69, GUCY1B1, CDC14B, PXYLP1, ZNF780B, MED26, TMEM170B, CCDC126, ZBED6, GABARAPL1, LRP4, ANKRD44, ASMT, SLC19A2, BTNL8, SIMC1, PTK7, IL33R, ATXN7L2, SIRPG, SLC7A11, PTGIR, MIER3, BCAT1, TBC1D13
Column: 41392_2023_1511_MOESM2_ESM.xlsx-E6b_Regulatory_unit_top_genes-Unnamed_1165
Caption: to various clusters using well-established sets of marker genes (Fig. 3c and Supplementary Data **1**)  Supplementary Data 1

Genes (38): SHROOM1, NDUFAF8, ZNF703, NEDD4, MOGS, TMEM117, BCS1L, GJC1, TAFA2, LURAP1, NUDT3, CDC25B, SORBS2, MEIS2, MEIS1, PKD2L2, ABHD4, RNF150, USP42, ZNF71, CSKMT, PRR22, GLT8D2, NECTIN3, LRCH3, NFIC, EPDR1, TFCP2L1, PDE5A, TADA2A, TMEM63A, ZNF395, FAM107A, PPP1R16A, TTC39C, MTPAP, PTPRF, NFIX
Column: 41392_2023_1511_MOESM2_ESM.xlsx-E6b_Regulatory_unit_top_genes-Unnamed_1166
Caption: to various clusters using well-established sets of marker genes (Fig. 3c and Supplementary Data **1**)  Supplementary Data 1

Genes (41): DUSP8, ACSF3, PLK4, USP21, PRRT2, GNAZ, SAG, AZU1, PVR, TBL2, ANLN, KIAA0753, CEP85, ZNF101, ZNF69, TRAF2, HSPA1L, ODF2, PAFAH2, MYEF2, NINJ2, GABARAP, CCL22, ARL9, DCAF15, NLE1, ZFYVE28, C2CD4B, HCN4, POMT1, TMEM234, FADS2, CACTIN, SERHL2, DOCK1, ABITRAM, BRME1, ZNF469, MTMR9, FAM53B, SPATA2L
Column: 41392_2023_1511_MOESM2_ESM.xlsx-E6b_Regulatory_unit_top_genes-Unnamed_1167
Caption: to various clusters using well-established sets of marker genes (Fig. 3c and Supplementary Data **1**)  Supplementary Data 1

Paper: PMC10256976 (part 22 of 42)
